Source: Rummagene, which extracts columns of genes from supplementary tables. Genes are given as human symbols even where the study used another organism, and not in the table's order.

Genes (15): GAPDH, ICAM1, IFNAR1, IFNAR2, IFNG, IFNGR1, IFNGR2, IL10, IL10RA, IL10RB, IRF1, JAK1, SOCS3, STAT1, STAT3
Column: 1491405.f1.docx-0-Supplemental_Table_1_Primer_Information_GenBank_accession_number_of_deposited_mRNA_sequences_of_the_investigated_genes_primer_sequences_and_amplicon_sizes_4
Caption: Detailed information regarding sequences of primers and real-time PCR cycling parameters of investigated target genes were (IL10, IL10RA, IL10RB, JAK1, STAT3, SOCS3, IP10, ICAM1, IFNA, IFNARA, IFNAR2, IFNG, IFNGR1, IFNGR2, STAT1, and IRF1)

Paper: PMC5337859
